Paper: PMC11036702
Source: Rummagene, which extracts columns of genes from supplementary tables. Genes are given as human symbols even where the study used another organism, and not in the table's order.

Column: 13054_2024_4921_MOESM5_ESM.pdf-0-IL-22
Genes (5): IL7, IL5, IL6, IL4, IL31
